Gene lists read by software from the paper's tables and supplementary files (Rummagene). Names were converted to human gene symbols, whatever the organism studied; row order is not kept.

Genes (10): IL10, ADCY6, GAPDH, IL6, NPPB, GRK5, NFKB1, ADCY7, ADCY5, NPPA
Column: Data_Sheet_1.docx-0-Gene
Caption: United Kingdom 0.5 mg/100 g/day. These treatments were administered during the isoproterenol-induced cardiomyopathy modeling (**Supplementary Figure 1**)  Click here for additional data file

Paper: PMC8497899
